Gene lists read by software from the paper's tables and supplementary files (Rummagene). Names were converted to human gene symbols, whatever the organism studied; row order is not kept.

Genes (7): FAF1, HBP1, NLRP3, SETD2, STAT1, STAT3, TLR4
Column: fimmu-13-838884.nxml--Targets
Caption: cells differentiation and apoptosis, ultimately influencing the inflammatory and autoimmune response in RA ( **Table 1**)  Effects of microRNAs on immune cells in rheumatoid arthritisCDR1mTORHBP1FAF1(74)/(75)NLRP3STAT3HIF-1STAT1TLR4

Paper: PMC8987113
